Gene lists read by software from the paper's tables and supplementary files (Rummagene). Names were converted to human gene symbols, whatever the organism studied; row order is not kept.

Genes (10): ATP5PF, F8, F12, F2, F11, F9, F3, F7, F5, F10
Column: biomimetics-10-00561.nxml-Table_3-Unnamed_0

Paper: PMC12467254
